Paper: PMC7322571
Source: Rummagene, which extracts columns of genes from supplementary tables. Genes are given as human symbols even where the study used another organism, and not in the table's order.

Column: suppl_files_ddaa076.xlsx-DT1_vs_DE1-Gene_Names
Caption: Click here for additional data file
Genes (98): ABCA10, ABCA5, ADGB, ADGRB3, AP3B1, ARIH1, ATRNL1, BRMS1L, CALCR, CAMSAP2, CCSER1, CDC42EP3, CDH12, CDKAL1, CFAP299, CFAP47, COL24A1, COLEC12, CSMD1, CSMD3, CSNK1G1, DACH2, DLG2, DMD, DPYD, DSE, EMC2, EML4, EPB41L4A, EPHA6, FAM47A, FAP, FGF14, FHIT, FIRRM, FOXP2, FSD1L, GABRG1, GRID2, ICA1L, ITFG1, KCNJ3, L3MBTL4, LINGO2, LRRTM4, MACROD2, MBD5, MICU2, NECAB1, NFXL1, NHLRC2, NKAIN2, NKAIN3, NLGN4Y, NMBR, NRXN1, PARD3, PCDH19, PHACTR2, PIKFYVE, PLRG1, PLSCR5, POF1B, POLR3B, PPP4R1, PREX2, PRTG, PTPN13, RBMS1, RGS7, RIT2, RUFY3, SCN8A, SH3GL2, SHOC1, SLC4A10, SMYD3, SOX6, SPOCK3, STOX2, SULT1B1, SV2C, SYNE1, TBCK, TBL1Y, TERB1, TM9SF3, TMPO, TMX4, TNFAIP6, TPD52, TRDN, TRPC4, USP25, ZNF248, ZNF292, ZNF521, ZNF804A

Column: suppl_files_ddaa076.xlsx-DT2_vs_DE2-Gene_Names
Caption: Click here for additional data file
Genes (178): AATF, ABCB5, ABRACL, AIMP1, ANAPC10, ANKRD12, ANKRD17, ANKS1B, ANXA10, AP3B1, ARHGAP15, ARL15, ASAP1, ASXL3, ATF6, ATRNL1, BMP5, BRAF, BRCA2, C18orf63, CALCR, CCDC102B, CCDC186, CCDC73, CCSER1, CDC42BPA, CDC42BPB, CNTLN, CNTN1, COL11A1, COL25A1, COL6A5, COMMD1, CSMD3, CSRNP3, CTNNA2, CTTNBP2, CXXC4, DAB1, DACH2, DCC, DCDC1, DDX52, DENND5B, DGKB, DLG2, DMD, DNAH12, DNAJC13, DNAJC7, DYM, DYNC2H1, ENOX2, ESRRG, FAR1, FBXL20, FBXW7, FN1, FSTL5, GNA13, GRIA4, GRID2, GSTCD, HACE1, HDIP1, HEATR5B, HELZ, HMCN1, HS2ST1, IL1RAPL1, IMPA1, IQUB, JAKMIP2, KIAA0825, LMO3, LRBA, LRP1B, LRRIQ1, MAN1A1, MAP3K7, MAP4K3, MAP7D3, MAPK10, MAPK8, MDFIC, MDGA2, MEIOB, MME, MMUT, MTTP, MYO16, NPNT, NUBPL, OGA, OIP5, OOSP2, OR56B4, PAFAH1B1, PDE10A, PDE4B, PDLIM5, PIBF1, PIK3C3, PIK3R4, PIKFYVE, PKN2, PLCB1, PPFIA2, PTP4A1, PTPRD, PTPRK, PTPRZ1, RAB28, RAD54B, RALGPS1, REDIC1, RFX7, RIMS2, RIPOR2, RNF138, RNGTT, ROBO2, ROCK1, SEC63, SEMA3A, SENP7, SEZ6L, SGCZ, SLC36A4, SLC44A5, SLC9A2, SMG1, SNAP91, SNRNP48, SNX14, SNX2, SORCS3, SPATA16, SPIDR, SSBP2, ST8SIA4, STAG2, STK3, STRN3, STXBP5, SYT1, TBC1D4, TBCK, THRB, THSD7A, TINAG, TMEM135, TNPO1, TP53INP1, TRPM7, TTC33, TXNL1, UBE3C, UCHL3, UCHL5, USH2A, UTRN, VAMP4, VEGFC, VWA8, WDR19, WEE1, XRCC4, ZBTB20, ZC3H8, ZKSCAN8, ZNF22, ZNF280C, ZNF30, ZNF365, ZNF407, ZNF638, ZNF800

Column: suppl_files_ddaa076.xlsx-ST1_vs_SE1-Gene_Names
Caption: Click here for additional data file
Genes (307): AASS, ABCB7, ABI3BP, ADAM29, ADAMTS19, ADAMTS3, ADARB2, ADGRB3, ADGRL3, ADGRV1, AFG2A, AGFG1, AHCTF1, AKAP6, ALG13, ALX1, ANAPC4, ANGEL2, ANGPT1, ANK3, ANKRA2, ANKRD6, ANKS1B, AP2B1, AP3B1, AP3M1, ARHGAP12, ARHGAP15, ARHGAP24, ARID4B, ATG10, ATOSA, ATP2C1, ATRNL1, AUH, AXDND1, AZI2, BANK1, BNC2, BTBD8, C8orf34, CAMK4, CAST, CC2D2A, CCDC102B, CCDC148, CCDC178, CCDC68, CCNY, CCSER1, CDH13, CDH9, CDIN1, CDKN2A, CHIC2, CHN1, CHST9, CLTC, CNKSR2, CNTN1, CNTN3, CNTN5, CNTN6, CNTNAP2, COL25A1, COL4A4, COMMD8, COPS2, CR2, CSMD3, CYP39A1, DCBLD2, DCLK2, DKK2, DLC1, DMD, DNAH11, DNM3, DOCK11, DPH6, DPP10, DSC1, DST, DTNA, DYM, EDNRB, EGLN1, EIF1AY, ELP4, EMC2, EPB41, ERBB4, ERC1, ESR1, EXOC4, EYS, FAM135A, FBXL17, FBXL5, FCHSD2, FH, FILIP1, FKBP5, FLNB, FN1, FOXP2, FRMD5, FRMPD4, FSTL5, GALNTL6, GAS2, GCNT4, GLB1, GLRA3, GMDS, GPC5, GPNMB, GRIK2, GRM7, GRM8, GSPT1, GTF2E2, HAPLN1, HCN1, HCRTR2, HDAC2, HDX, HECW2, HERC1, IFT74, IL1RAPL2, IMMP2L, ITCH, KANSL1L, KCND2, KCNH8, KCNIP4, KCNQ5, KHDRBS2, KIAA0753, KIAA0825, KIAA1217, KIAA1328, KIF14, KIF20B, KLHL13, KTN1, KYNU, L3MBTL3, L3MBTL4, LAPTM4B, LARS2, LEF1, LIAS, LIN52, LINGO2, LIPI, LMO7, LPP, LRBA, LRRC69, LRRIQ1, LUZP2, MACROD2, MALT1, MAP4K4, MAP7D3, MAPRE2, MCU, MGAT4A, MGAT4C, MID1, MIPOL1, MLIP, MLLT3, MMRN1, MNAT1, MON2, MOSMO, MRPS35, MS4A4A, MTERF2, MTMR7, MYO3B, NAALADL2, NBEA, NDNF, NDST3, NEK7, NELL1, NETO1, NFIB, NHSL1, NIPBL, NKAIN3, NOVA1, NPAS3, NPFFR2, NR3C2, NUP98, OTOGL, OVCH1, P2RY10, PARD3, PCDH9, PDCD10, PDE10A, PDE4B, PDGFC, PDS5B, PEAK1, PER3, PHF14, PIGN, PIK3C3, PKIA, PKP4, PLCH1, PLXDC2, PPFIA2, PPP4R1, PRDX4, PRICKLE2, PRKG1, PRPSAP1, PRR27, PTK2, PTPRD, PTPRG, PUDP, QRSL1, RAD51AP2, RALGAPA1, RERE, REV3L, RFC1, RFX6, RGS1, RGS22, RGS7, RIPOR2, RLF, ROBO1, ROBO2, RPL24, RPS6KA6, RWDD4, RYR2, SAMD3, SCAI, SDCBP, SGCZ, SLCO1A2, SLIT2, SMAD4, SMARCC1, SMC5, SOCS4, SORBS2, SPAG16, SPOCK3, SSBP2, STARD6, STAU2, STIL, STRBP, STXBP6, SUCO, TAF4B, TAFA4, TAOK1, TAX1BP1, TBC1D32, TBC1D4, TBC1D8B, TEC, TENM1, TENM2, TFRC, TGDS, TLL1, TMEM260, TMEM68, TMPRSS11B, TMTC2, TNKS, TOMM70, TRAF5, TRIM9, TTC17, TUSC3, UNC5D, USP31, USP47, UTY, VWF, WDR37, WDR49, WDR64, WDR7, YEATS2, ZBTB20, ZCWPW2, ZFC3H1, ZNF280D, ZNF385B, ZNF385D

Column: suppl_files_ddaa076.xlsx-ST2_vs_SE2-Gene_Names
Caption: Click here for additional data file
Genes (71): ADAMTS20, AGPS, AKT3, ANKIB1, AQP4, ATF7IP, AZI2, BRD10, CADM2, CEP55, CLIC4, CNKSR2, CNTN1, COG5, COMMD2, DENND1A, DMD, EDA, ELAPOR2, EML4, EPHA6, FBXL17, FBXL20, FUT8, GALC, GPC5, GPHN, GUCY1A2, HERC1, IL1RAPL1, IRAK3, JAM3, KCNQ5, KIF20B, KPNA5, LMO3, MACROD2, MAML2, MAP2, MICU2, MSR1, NFIB, NIN, NOX3, NPAS3, PCDH15, PCDH9, PDE4B, PIAS1, PLXDC2, POLR3B, PRR27, PTPRC, RBM25, ROBO1, SCAPER, SLC30A9, SLC4A10, SPATA17, SPPL2A, SREK1, STAU2, STXBP5L, SYT14, TLL1, TMTC4, VPS13A, ZNF385B, ZNF521, ZNF711, ZPBP2
